Paper: PMC13617455
Source: Rummagene, which extracts columns of genes from supplementary tables. Genes are given as human symbols even where the study used another organism, and not in the table's order.

Column: v1.xml-Table_1-Genes
Genes (5): SOD2 GAPDH SOD1 IL6 TP53
